Gene lists read by software from the paper's tables and supplementary files (Rummagene). Names were converted to human gene symbols, whatever the organism studied; row order is not kept.

Genes (30): ANKFN1, ASPA, CDC42EP4, CRYAB, CSRP1, ENTPD2, FABP5, FAM107B, GLUL, GNG8, GPR37L1, GPR88, GRM3, ITGB4, JOSD2, LUM, MATN2, PAQR8, PDE8A, PLCB3, PLK2, PSMB9, QPRT, SLC10A4, SLC6A11, SLC6A9, TMEM229A, TPH2, TRPC3, UPP1
Column: main.nxml-Table_2-Protein

Paper: PMC11733039
